Paper: PMC5503611
Source: Rummagene, which extracts columns of genes from supplementary tables. Genes are given as human symbols even where the study used another organism, and not in the table's order.

Column: oncotarget-08-39254.nxml--Unnamed_1
Caption: component of a directly targeted gene by an approved or investigational drug [43] (Table **5**)  FDA-approved drugs that target genes with published evidenceABL1ALKARBRAFCDK4CSF1RDDR2DNMT3AEGFRFGFR1FGFR2FLT4JAK1JAK2JAK3KDRKITMAP2K2METMPLMTORNTRK1PDGFRAPDGFRBROS1
Genes (8): MDM2 BRAF ALK AKT1 PDGFRA ROS1 ESR1 PTEN

Column: oncotarget-08-39254.nxml--Gene
Genes (25): KIT JAK1 DNMT3A MAP2K2 MET ROS1 PDGFRA KDR JAK3 JAK2 CDK4 EGFR PDGFRB DDR2 FGFR1 AR BRAF CSF1R FGFR2 MTOR MPL NTRK1 ABL1 FLT4 ALK
